Source: Rummagene, which extracts columns of genes from supplementary tables. Genes are given as human symbols even where the study used another organism, and not in the table's order.

Genes (5): JAK2 JAK1 STAT3 JAK3 STAT1
Column: v1.xml-Table_1-Gene

Paper: PMC4942738
